Paper: PMC10020571
Gene lists read by software from the paper's tables and supplementary files (Rummagene). Names were converted to human gene symbols, whatever the organism studied; row order is not kept.

Column: 41598_2023_31331_MOESM1_ESM.docx-0-Gene_Symbol
Caption: profiles from GSE42387. This dataset contains 27 samples from 3 different cell lines namely HCT**1**  Supplementary Table 1
Genes (149): RBP1 HOXC8 PLEKHG5 SERPINB2 INPP4B VIL1 SRPX HLA-DQB1 PEG10 KRT20 HMGN5 DDC ITGB7 NIPAL2 COL4A5 FTL FAM151A SPANXA1 ACE2 ST6GALNAC1 GJA1 DDIT4L RASEF AKR1B1 CPSF6 EGR1 RNASE1 ACTL8 FLRT3 CADPS AKR1C3 HBG1 ASCL2 DAZL INSIG1 ABCG2 KIRREL1 ANG FFAR4 MAGEA2B CD47 SLC39A8 ST3GAL1 FST AKT3 L3MBTL3 ARHGAP6 HOXD13 PLPP2 CD68 SPANXD POTEE SYT1 BTN1A1 NOXO1 SOX2 CELA3B CMBL POTED LRIG1 TMPRSS4 CT45A5 ABCB1 NDUFB6 SCGB3A2 TNS4 CALB2 TGFB1 ATL3 TNFRSF25 GASK1B PLA2G4A SGK1 TLCD1 SLCO2B1 SPINK4 UGT1A6 KLK11 IFI16 INPP5D DHRS2 PROCR SLC1A3 KLK9 TMPRSS15 DCBLD2 BMERB1 TFF3 DAZ2 DQX1 FUT3 AGMO CLRN3 HYAL1 DYNLT3 PCK1 NR1I2 UNC13A FABP1 CELF2 HBE1 TUBAL3 DUSP6 GPCPD1 HPDL ABCC2 PLEC ASB9 AKR1B10 ANXA10 DNAAF3 AKR1C1 TMEM200A KIFAP3 PTPRR GALNT5 SAMD3 SSUH2 ALDOC POLE2 HHLA2 HOXC9 DHRS9 CPOX NHERF4 OTC CDH12 NTS HSPA8 SYTL5 COL4A6 CEMIP FXYD4 HGD MVP POTEG LFNG SLC39A5 POTEB FCGBP CPE RNF217 SOHLH2 POLR3G RGS2 KLK1 NPSR1 MYO1A SACS

Column: 41598_2023_31331_MOESM1_ESM.docx-1-Gene_Symbol
Caption: profiles from GSE42387. This dataset contains 27 samples from 3 different cell lines namely HCT**1**  Supplementary Table 1
Genes (232): NUPR1 SRGAP1 RHEX LGALS2 ARHGEF17 GPRIN2 EMB SEMG1 LAMA3 MFAP5 GEM MAOA PCED1B UST SEMA3B TRIM45 PTPRO BEST1 TGFBI NR2E3 NOXA1 IDNK LGR6 FYN CAVIN3 ALPG TNNC1 GSTT2 THBS1 GLIS3 FGF2 AMIGO2 CCDC80 ARHGAP23 SLPI ZCWPW1 IL18 ECHDC2 TRIM68 CTDSPL PF4 TMPRSS3 FSTL1 PTPRH SYBU SYTL1 CEBPD TMEM61 ANO1 DHX58 RASIP1 LCN2 LGALS8 CRABP1 IGFBP2 FOLR1 DAPK1 LAMP3 KRT80 STAG2 CDH11 ALPP BDKRB2 PALLD RFX3 PLCB4 CD36 PRTFDC1 CCL26 SH3BGRL TMSB15B DDX3Y NRXN3 RUNX1 TFF1 ALDH1L2 ISG20 BICC1 BTLA ADRA2C RBKS CLDN2 PID1 CASK SLC38A5 TUBB2B DEF6 CDK14 FLNB EPHA10 XAGE2 TCEAL8 SLCO2A1 OBSL1 KRT4 ARHGAP42 SSPN EHD2 ADGRG1 PSKH1 OGDHL KCNJ8 STING1 ENKD1 PLCD1 KRT34 ALPL RTP4 RGS11 TXNIP TPM2 MERTK PCP4 FRAS1 MBNL2 SPINK1 EMP1 RPS6KA2 PTPN13 CYP3A5 CHADL GUCY1A1 THSD4 DOK7 MFSD6L NHS MORC4 VIM HSPB3 VSIR SLFN5 ARHGAP29 RETREG1 H4C6 LURAP1L DIO3 IFITM3 FMN1 PLAAT4 ATP6V1E2 IFIT2 ACOT4 PRSS23 IRS1 RPS6KA5 FAAH2 DNAJB9 IL20RB GAMT LRRC56 IFIT1 MYLK EDN1 ENTREP2 ABLIM2 TOM1L2 TREX1 SCARA3 SLC43A1 CARD14 TLR2 SP5 ARHGEF37 UNC5B FOSL2 S100A13 FDCSP GNG11 IGF2 MAGED1 CLDN3 IGFBP1 BDKRB1 CCDC85A FGF18 ARRDC4 BACE1 APBB2 IFITM2 CYP2J2 ZNF226 CATSPERZ MGLL CD200 SORL1 ODAM CRIP1 CCNYL1 IFITM1 GAB2 CXCR4 LHFPL6 PDE4B GFOD1 SNTB1 SPON1 GTPBP2 BEX2 LRATD1 GAREM1 SYNE1 LHX2 SLC25A5 APOBEC3F DTX3 PDZK1IP1 EPS8L1 FANCF PI3 SLC15A3 BTBD16 CRLF1 HSD17B2 FOXP2 SOD3 SELENOS DLEC1 CIB2 UCHL1 APOBEC3C NNMT INHBA DNAH14 SLC24A1 XAF1 NIBAN1 KRCC1 TNFRSF14 CYP3A7 PPFIBP1 ZNF185 TFF2

Column: 41598_2023_Article_31331.nxml--Hub_genes
Caption: analysis of all key genes by R2: Genomics Analysis and Visualization Platform (Tables 2, **3**)  Survival analysis of down-regulated key genesp valueHSD17B2FGF2BDKRB1RUNX1CYP3A7PLCB4CYP3A5TLR2THBS1IL18BDKRB2CD36GNG11CXCR4
Genes (95): NR1I2 RUNX1 FFAR4 FYN ST6GALNAC1 BDKRB2 SORL1 CYP3A5 PF4 PRSS23 SPINK1 FABP1 AKR1B10 NTS ARHGAP29 TUBB2B BACE1 CYP3A7 GTPBP2 AKR1C3 KRT20 BDKRB1 FGF2 UNC5B UNC13A CDH11 STING1 ALPG SYT1 TFF3 PLEC SOX2 PLCB4 RTP4 MGLL CELF2 IL18 AKR1C1 TNNC1 HLA-DQB1 FSTL1 KRT4 XAF1 DHX58 DHRS9 HSD17B2 INPP5D LCN2 KRT34 KRT80 ABCG2 ALPL COL4A5 GJA1 IFITM2 EGR1 ADRA2C AKR1B1 IFIT2 TGFB1 ABCB1 VIM IGFBP1 ISG20 KLK1 TLR2 IGF2 NRXN3 DDC IRS1 THSD4 NPSR1 TFF1 UGT1A6 HSPA8 IFITM1 CD36 ABCC2 PTPN13 FLRT3 CASK IFIT1 GNG11 CXCR4 THBS1 TPM2 IFITM3 AKT3 CD47 EDN1 TFF2 SPON1 TUBAL3 KIRREL1 COL4A6

Column: 41598_2023_Article_31331.nxml--Gene_symbol
Genes (14): CXCR4 THBS1 HSD17B2 FGF2 PLCB4 CYP3A5 RUNX1 TLR2 CYP3A7 GNG11 BDKRB1 CD36 BDKRB2 IL18

Column: 41598_2023_31331_MOESM3_ESM.docx-0-Correlated_Gene
Caption: co-expressed genes were obtained from the Colorectal Adenocarcinoma (TCGA, PanCancer Atlas) cohort (Supplemental Table **3**)  Supplementary Table 3
Genes (98): APC2 ACP2 LPCAT1 RNF19B PFKP CDC42EP1 CTXN1 S100A16 CTSD HAGHL RELT BAG2 KLC2 TYMS PLXND1 OSR2 NFKB2 LMNA TTC7A ARHGAP10 METRN PKN3 MT2A SLC25A22 CYB5R3 OTX1 TUBA1B WDR54 ZMYND15 PKM SZRD1 PARP12 RNF125 ANXA10 CAMK2N2 GAD1 RHOG MT1X ISG20 RHOF EHD1 RAC3 FUOM FLVCR2 PRF1 CD82 NRGN CCK TRIM7 PPCDC TRPV6 PNMA1 ATP8B3 RAMP1 PLLP ZFYVE19 CHST6 GMPPA TRNP1 TFAP2A RHBDF2 SLC66A2 ZDHHC18 SNAI3 MYRF KCTD1 CDR2L LMF2 TNNT1 TEDC1 CENPM DUSP4 UROD PGAM1 IFI30 CRIP1 MTCL1 DUSP7 MAPK11 FSCN1 DNAAF3 PLOD1 EMC9 SEMA4B MGAT3 GPR3 MAP3K6 ALOXE3 RASSF1 AKT1 RAB3A PAK6 GAS2L1 COTL1 GJB5 VPS18 MAPK12 CHRFAM7A
